Paper: PMC2361713
Source: Rummagene, which extracts columns of genes from supplementary tables. Genes are given as human symbols even where the study used another organism, and not in the table's order.

Column: 6604328a.nxml--Unnamed_0
Caption: to disease presentation. Tumour characteristics in terms of histology and grade are reported in **Table 1**  Main tumour characteristicsS1S2S3S4S5S6S7S8S9S10S11S12S13S14S15S16S17S18S19S20S21S22S23S24S25S26S27
Genes (15): PSMD1, RPS13, RPS15, RPS16, RPS17, RPS18, RPS19, RPS20, RPS21, RPS23, RPS24, RPS25, RPS26, RPS27, RPS5
